Source: Rummagene, which extracts columns of genes from supplementary tables. Genes are given as human symbols even where the study used another organism, and not in the table's order.

Genes (9): BAG5, DES, FLNC, KCNE1, LDB3, MYOZ2, PLN, SCN4B, TNNC1
Column: mmc1.pdf-0-ABCC9

Genes (9): CACNB2, DMD, FXN, KCNE2, LMNA, MYPN, PRKAG2, SCN5A, TNNI3
Column: mmc1.pdf-0-ACTC1

Genes (9): CALR3, DSC2, GLA, KCNE3, MYBPC3, NEBL, RAF1, SGCD, TNNT2
Column: mmc1.pdf-0-ACTN2

Genes (8): CASQ2, DSG2, GPD1L, KCNH2, MYH6, NEXN, RBM20, TPM1
Column: mmc1.pdf-0-AKAP9

Genes (9): CAV3, DSP, ILK, KCNJ2, MYH7, NKX2-5, RYR2, TCAP, TTN
Column: mmc1.pdf-0-ANK2

Genes (9): CRYAB, EMD, JPH2, KCNQ1, MYL2, PDLIM3, SCN1B, TGFB3, TXNRD2
Column: mmc1.pdf-0-ANKRD1

Genes (9): CSRP3, EYA4, JUP, LAMP2, MYL3, PKP2, SCN3B, TMEM43, VCL
Column: mmc1.pdf-0-BAG3

Genes (16): ASXL1, ATM, BCL11B, BCOR, BCORL1, BIRC3, BRAF, BRCC3, CARD11, CBL, CD58, CD79B, CNOT3, CREBBP, CUX1, DDX3X
Column: mmc1.pdf-1-Gene

Genes (15): EZH2, FLT3, GNAS, GNB1, IDH2, IKZF1, JAK2, KDM6A, KIT, KRAS, LUC7L2, MPL, MYD88, NOTCH1, NOTCH2
Column: mmc1.pdf-2-DNMT3A

Genes (17): PPM1D, PRDM1, PRPF40B, PTPN11, RAD21, SETD2, SETDB1, SF1, SF3B1, SMC3, SRSF2, STAT3, SUZ12, TET2, TNFAIP3, TNFRSF14, TP53
Column: mmc1.pdf-3-NRAS

Genes (8): BAG5, DSG2, EMD, LMNA, MYH7, RBM20, TNNT2, TTN
Column: mmc1.pdf-6-Gene

Genes (6): BAG3, DSP, LMNA, SCN5A, TNNT2, TTN
Column: mmc1.pdf-7-TTN

Genes (7): ACTC1, BAG3, FLNC, LMNA, MYH7, TNNC1, TTN
Column: mmc1.pdf-8-TTN

Genes (6): FLNC, LMNA, MYH7, RBM20, TNNT2, TTN
Column: mmc1.pdf-9-TTN

Genes (6): DSP, FLNC, RBM20, TNNT2, TPM1, TTN
Column: mmc1.pdf-10-BAG3

Genes (7): FLNC, LMNA, MYH7, NEXN, SCN5A, TNNT2, TTN
Column: mmc1.pdf-11-TTN

Genes (5): KCNE1, RBM20, TNNI3, TNNT2, TTN
Column: mmc1.pdf-12-FLNC

Genes (6): BCORL1, DNMT3A, JAK2, PPM1D, TET2, TP53
Column: mmc1.pdf-17-Gene

Genes (5): ASXL1, ATM, DNMT3A, KDM6A, ZRSR2
Column: mmc1.pdf-18-GNB1

Paper: PMC11405799
